Source: Rummagene, which extracts columns of genes from supplementary tables. Genes are given as human symbols even where the study used another organism, and not in the table's order.

Genes (8): NDC80 CDCA5 CCNB1 CCNA2 SNRPD1 CCND1 CDK1 PCNA
Column: 12935_2021_Article_1932.nxml--Gene
Caption: There were 92 SRFGs enriched in the cell cycle pathway (HSA-16**4**)  Classification of genes enriched in cell cycle transitions from Reactome pathways among the 434 SRTNSHAUS8PLK1PSMD14PSMD3RPS27ATPX2XPO1

Genes (15): HAUS5 NCAPD3 HAUS3 KIF20A HAUS2 HAUS4 NCAPD2 CEP152 HAUS8 CDCA5 HAUS6 MASTL HAUS1 NCAPG AAAS
Column: 12935_2021_Article_1932.nxml--M

Genes (13): NCAPG2 NUP205 NCAPH2 NDC1 NUP210 SMC4 NUP155 NUP50 NUP93 VRK1 NCAPH NUP153 SMC2
Column: 12935_2021_Article_1932.nxml--M_checkpoint

Genes (15): CENPH CENPO CENPQ CDC20 CENPF CCNB1 CENPI KIF2C CDK1 KNTC1 INCENP CENPU ERCC6L CDCA8 BUB1B
Column: 12935_2021_Article_1932.nxml--S

Genes (15): XPO1 NUP85 PLK1 NUP107 RCC2 NDC80 SPC24 ZW10 SKA1 SPC25 ZWINT NUP133 ZWILCH NUF2 NUP160
Column: 12935_2021_Article_1932.nxml--S_checkpoint

Genes (9): POLA2 CUL1 CDCA5 PRIM1 PRIM2 FEN1 PCNA POLA1 POLE
Column: 12935_2021_Article_1932.nxml--Rest

Genes (12): MCM3 CCNA2 MCM5 ORC6 MCM4 RFC5 RFC2 RFC4 MCM6 MCM2 CDC45 MCM7
Column: 12935_2021_Article_1932.nxml--Common

Genes (11): MCM10 BLM MND1 TPX2 TOP3A MDC1 CDC7 CHEK1 NSD2 TOPBP1 GMNN
Column: 12935_2021_Article_1932.nxml--Unnamed_6

Genes (12): CDK1 GMNN MCM3 CUL1 CCNA2 MCM10 CDC7 CDC45 MCM4 CCNB1 MCM2 MCM5
Column: 12935_2021_Article_1932.nxml--G1_S_transition

Genes (12): PSMD3 MCM6 PRIM1 PSMD14 PRIM2 POLE POLA2 POLA1 MCM7 PCNA RPS27A ORC6
Column: 12935_2021_Article_1932.nxml--G2_M_transition

Genes (12): HAUS3 CEP152 CCNB1 CCNA2 HAUS5 CDK1 HAUS2 CENPF CUL1 HAUS1 HAUS4 HAUS6
Column: 12935_2021_Article_1932.nxml--Unnamed_2

Genes (7): TPX2 PLK1 XPO1 RPS27A HAUS8 PSMD14 PSMD3
Column: 12935_2021_Article_1932.nxml--Unnamed_3

Genes (434): ZNF280C DEK DDX18 POLR1E TBL3 DIDO1 MCM5 NOL12 TTF2 NGDN AAAS CCNA2 UTP18 CENPF KDM5C FBXO11 MKI67 ORC6 PWP1 BLM MRTO4 RPL5 TOMM22 RIOK1 RALY TTK FANCD2 NDC80 EIF3E NCAPH CKS2 NOC4L NUP85 MTIF2 NCAPG NCAPH2 JAM3 CIT TFIP11 ZW10 NAT10 SRSF2 NOL6 NUCLEOLIN TIA1 NUP107 POLE SUZ12 SMC2 WDR3 MTF2 CHTF8 SETD1A MSH2 ZBTB33 QSER1 EZH2 ABT1 MCM10 KIFC1 ANKRD11 SMARCA4 NUP133 CENPH MED17 KDM3A HAUS6 CHEK1 HIRA CCDC59 RPS19 CIP2A RPS7 SCML2 ASPM SLC4A1AP YME1L1 CDCA2 KDM4A LAS1L PRPF18 PES1 NUF2 DHX34 POLA1 UTP6 SMC5 CDCA5 EPCAM NOL10 DTL WDR76 CENPQ WDR46 RPL11 DHX57 FLRT2 LTV1 UTP15 NOM1 MATR3 LRP1 AGGF1 RFC5 PNO1 HNMT RPS24 RRP1 SENP6 MASTL RPE REEP4 DCAF13 USP36 UTP3 PINX1 PSMD3 ABCF2 CDC45 RPS16 WDHD1 RCC2 VRK1 NCBP1 RPP40 CENPO IQGAP3 KIN RPS18 IQCB1 RPP30 PAPOLG TRMT61A TPX2 BRMS1L WDR36 CHRAC1 MYBBP1A ZNF740 ABCF1 DCUN1D5 KIF20A PRIM2 METTL8 DDX31 HAUS1 DROSHA PCNA TOP3A AFG3L2 UTP11 INCENP NCAPD3 RFC2 RBMX2 FIRRM UBE2S MDN1 PARP2 PDCD11 HAT1 RPL3 MSH6 ATAD2B SMG1 THOC6 ZWINT UTP25 TSR1 NPAT IL17RA NSA2 NCAPD2 NOL7 RBM28 RMP64 REXO4 CDCA8 KIF2C CDK2AP1 UTP20 SMCHD1 DBR1 NUP205 COL5A1 SMC4 UPF3B EED CHAF1A SSRP1 MDC1 RPS27A RNF138 SHCBP1 ACTL6A CKAP2 ZC3H14 SASS6 HEATR1 PPP4R3B CCDC137 MIMS1 RSL1D1 SUPT5H GINS3 CCNB1 UTP14A NIFK DDX39A TXLNG WDR75 KIF11 NSD2 RFC4 DIS3L TOMM40 DDX10 LARP4B THOC5 RPL18 FSAF1 HAUS3 DHX33 WDCP RBM34 NUP50 MCM2 NOL11 RPL37A HELZ2 YBX1 RPL24 RRP9 OGT RPS8 KIF22 SLC7A1 EIF2S1 SMPD4 ABCB10 DLGAP5 BAZ1A MRPL4 ZNF146 SPC25 NDC1 RPL6 RPS11 CEBPZ MCM6 MSRB3 CDC7 EIF3H ECT2 PAK1IP1 USP39 KNTC1 SKA1 RPL13 RPL27 ZNF292 RPL7 RPL7A WDR43 IMP3 RPL31 CNOT2 NAA15 RBM45 AATF PLXDC2 WDR74 HAUS4 PRPF19 TOMM20 CCDC14 RPS13 NOL9 ZWILCH EBNA1BP2 PUS1 FANCI MGA RRP36 GTPBP1 RPL13A KNSTRN URB1 BUB1B PATL1 CDK9 BIRC5 TOE1 FXR1 EIF2S2 ERCC6L CMSS1 DNAJC9 PLA2R1 MEN1 RPL21 RPF1 NOC2L CENPI KYAT3 L3MBTL2 MPHOSPH10 EIF2S3 SLC39A14 NUP153 CDH11 LRRC8B WDR18 RPL15 RPS6 UTP23 DDX52 RRP15 CDK1 DIMT1 UPF1 TOPBP1 SKA3 BMS1 RPL34 NAA50 HAUS2 OGG1 SREK1 CDC73 WRNIP1 ESF1 RPL22 DDX47 TTF1 CEP85 XPO1 GTPBP4 SUV39H2 PSIP1 TNPO3 CEP152 UTP4 YLPM1 PSMD6 RAD51AP1 MND1 MORC2 PWP2 RPL30 HAUS8 LYAR TAF2 RPL35A DDX55 FEN1 APEX2 CEP55 USP1 KDM2A DDX21 TFAP4 SERBP1 NUP160 PLK1 CHAF1B ADNP2 POP4 SUV39H1 KIF4A NSMCE2 MCM7 NOP2 ZNF507 MCM3 POLA2 TOMM5 POLR1G NOPCHAP1 RPL28 ZFYVE21 UBE2T DDX27 GMNN ZNHIT6 HECA FAF1 CENPL RPS2 FAM76B NUP210 ANKMY2 HSPA12B KPNA2 NUSAP1 FAM111B CUL1 NCAPG2 SUPT16H URB2 RPL7L1 RCL1 RRP1B PLIN3 SPC24 WDR12 HAUS5 PRC1 DNTTIP2 RAD54L2 MCM4 NUP155 CDC20 DDX56 DDX49 PRIM1 DNMT1 FCF1 CENPU ZC3H11A PCGF6 RAD18 EIF4A3 NUP93 AKAP12 RIF1 PSMD14 XRN1 RPL14 FARS2 CELF1 TCF20 RRP7A RPL23
Column: 12935_2021_1932_MOESM1_ESM.xlsx-III-Table_S3_Information_of_434_SRTNS_from_data_analysis_using_protein_MS_data
Caption: Two siRNAs targeting SNRPD**1**  Additional file 1: Table S1. Information on siRNAs purchased for knocking down SNRPD1 in the study. Table S2. Information on the qPCR primers used in the experiment. Table S3. Information of 434 SRTNS from data analysis using protein MS data. Table S. Key cell cycle related Reactome pathways enriched by 434 SRTNS. The prediction was conducted using STRING. Table S5. Expansion of abbreviations in Fig. 2a

Paper: PMC8059192
